Source: Rummagene, which extracts columns of genes from supplementary tables. Genes are given as human symbols even where the study used another organism, and not in the table's order.

Genes (26): RPS17 RPL12 RPLP1 RPS3A RPL28 RPL13A MRPS2 RPS12 RPL3 RPL7 RPL37A RPL27A RPL4 RPS11 RPS3 RPL41 RPL6 MRPS21 RPS6 RPS28 RPLP0 MRPL28 RPL8 RPL27 RPL21 RPL9
Column: v1.xml-Table_1-2-5A_hours

Paper: PMC2752476
